Paper: PMC7241832 (part 1 of 3)
Source: Rummagene, which extracts columns of genes from supplementary tables. Genes are given as human symbols even where the study used another organism, and not in the table's order.

Column: pgen.1008786.s007.xlsx-Sheet1-Gene
Caption: **S3**  Significant ASE genes in M0 macrophage samples.We detected 2,402 significant ASE genes (FDR adjusted P < 0.05).(XLSX)  Click here for additional data file
Genes (2328): AARS1, ABCA1, ABCB4, ABCC3, ABCC5, ABCD4, ABCE1, ABCF1, ABCF2, ABCF3, ABHD10, ABHD12, ABHD14B, ABHD15, ABHD16A, ABHD17A, ABHD3, ABI1, ABI3, ABR, ACAA1, ACACA, ACOT13, ACOT2, ACP2, ACSL1, ACSS1, ACTG1, ACTN1, ACTR1A, ACTR2, ACTR3, ADAM10, ADAM17, ADAM9, ADAP1, ADAR, ADCY7, ADH5, ADIPOR1, ADISSP, ADNP, ADRA2B, ADSL, AFF4, AFTPH, AGA, AGAP3, AGFG1, AGGF1, AGPAT2, AGPAT3, AGTPBP1, AGTRAP, AHCY, AHSA1, AIFM2, AK2, AKAP13, AKR7A2, AKT1, ALAD, ALCAM, ALDH1B1, ALDH2, ALDH3A2, ALDH4A1, ALDH7A1, ALDH9A1, ALG8, ALOX5, ALOX5AP, ALYREF, AMBRA1, AMFR, AMPD2, AMPD3, AMZ2, ANAPC13, ANAPC16, ANAPC5, ANAPC7, ANKFY1, ANKH, ANKLE2, ANKMY2, ANKRD22, ANKRD50, ANKRD52, ANKRD9, ANO10, ANO6, ANP32E, ANXA5, ANXA6, ANXA7, AOAH, AP1B1, AP1G1, AP1M1, AP1S1, AP2M1, AP2S1, AP3B1, AP3D1, APBA1, APBB1IP, APH1B, APOL2, APOL6, APP, APPBP2, APTX, ARAP1, ARCN1, ARF1, ARF3, ARF4, ARF6, ARFGAP2, ARFGEF1, ARHGAP18, ARHGAP21, ARHGAP22, ARHGAP27, ARHGAP45, ARHGAP9, ARHGDIB, ARHGEF11, ARHGEF2, ARID1A, ARIH2, ARL5A, ARL6IP1, ARL8A, ARL8B, ARLN, ARMC8, ARMH3, ARPC2, ARPP19, ARRB1, ARRDC3, ARSA, ARSB, ASAH1, ASAP1, ASB13, ASB8, ASCC2, ASCC3, ASPH, ATF6B, ATG5, ATM, ATP13A3, ATP1A1, ATP1B3, ATP2A2, ATP2B1, ATP5MC3, ATP5PD, ATP5PO, ATP6V0A1, ATP6V0C, ATP6V0D1, ATP6V1B2, ATP6V1C1, ATP6V1D, ATP6V1E1, ATP8B1, ATP8B4, ATP9A, ATPAF1, ATRAID, ATRN, ATXN1, AURKB, AZIN1, B3GNT2, B4GALT1, B4GALT3, B4GALT4, BABAM1, BAG1, BAG6, BAK1, BATF, BAZ1B, BAZ2A, BBS2, BCAP29, BCAR1, BCAT1, BCAT2, BCL10, BCL2A1, BCL2L1, BET1L, BHLHE40, BIN1, BIN2, BLCAP, BLMH, BLOC1S2, BLTP2, BLVRA, BLVRB, BMPR2, BNIP3L, BOD1, BOLA2-SMG1P6, BPNT2, BPTF, BRD8, BRK1, BRMS1, BROX, BSCL2, BSDC1, BSG, BST1, BST2, BTBD6, BTF3, BTG1, BTN2A1, C1QA, C1RL, C2, C21orf58, C3, C3AR1, C4orf46, C5orf15, C6orf89, C8orf82, C9orf72, C9orf78, CACNA2D4, CACUL1, CADM1, CALCOCO2, CALHM2, CALM3, CALML4, CALU, CAMK1, CAMKK2, CAMSAP1, CAMSAP2, CAND1, CAP1, CAPN1, CAPN2, CAPNS1, CAPZA2, CAPZB, CARD16, CARD8, CARD9, CASP1, CASP10, CASP3, CASP6, CASP8, CASP9, CBFB, CBX1, CBX3, CBX4, CBX5, CBX6, CC2D1B, CCDC125, CCDC137, CCDC14, CCDC25, CCDC6, CCDC69, CCDC85B, CCDC88A, CCL18, CCL2, CCL22, CCL3, CCL4, CCNC, CCND3, CCNL1, CCNL2, CCNY, CCRL2, CCSAP, CCT5, CCT7, CD109, CD151, CD163, CD164, CD180, CD209, CD247, CD276, CD28, CD2BP2, CD300C, CD300E, CD300LF, CD4, CD40, CD44, CD47, CD59, CD9, CDA, CDC23, CDC25B, CDC27, CDC37, CDC40, CDC42, CDC42BPB, CDC42SE1, CDC50A, CDC5L, CDC6, CDCA4, CDCA5, CDCA7, CDIPT, CDK11A, CDK5RAP2, CDK6, CDK9, CDKN1A, CDV3, CEBPA, CELF1, CELSR1, CEMIP2, CENPB, CENPM, CENPU, CEPT1, CERS2, CERS5, CES2, CFAP410, CFLAR, CHAF1A, CHCHD10, CHD1, CHD1L, CHD2, CHD3, CHD4, CHD6, CHD8, CHFR, CHID1, CHLSN, CHMP1A, CHMP2A, CHMP2B, CHMP4B, CHMP7, CHP1, CHST15, CHSY1, CHTF8, CHURC1, CIAPIN1, CIP2A, CIT, CITED2, CKAP4, CKAP5, CKB, CKS2, CLCC1, CLCN3, CLDN1, CLEC10A, CLEC2D, CLEC5A, CLIC1, CLINT1, CLN3, CLN6, CLPTM1L, CLPX, CLSTN1, CLTA, CLTC, CLU, CMBL, CMIP, CMKLR1, CMTM3, CNBP, CNN2, CNOT1, CNOT12, CNOT2, CNOT6L, CNOT9, CNPY3, COG3, COG4, COG8, COL6A2, COLGALT1, COMMD5, COP1, COPA, COPG1, COPS5, COPZ2, CORO1B, CORO1C, CORO7, COX11, COX18, COX7A2, CPAP, CPEB4, CPNE1, CPNE3, CPNE8, CPOX, CPSF7, CPT2, CRBN, CRCP, CREBL2, CREBZF, CREG1, CRNKL1, CRTAP, CRYZ, CSF1, CSF3R, CSK, CSNK1D, CSRP1, CSTF2T, CTBP1, CTBP2, CTBS, CTDSP1, CTNNA1, CTNNB1, CTNNBL1, CTNS, CTR9, CTSA, CTSD, CTSK, CTSO, CTTN, CUL2, CUL3, CUL4A, CWC25, CXCL2, CXCL5, CXCL8, CXXC5, CYB561, CYB561D2, CYB5B, CYB5R3, CYBC1, CYC1, CYLD, CYP19A1, CYP51A1, CYRIA, CYTH1, CYTH4, D2HGDH, DAP, DAP3, DAPK1, DARS1, DAZAP1, DAZAP2, DCAF1, DCAF11, DCAF12, DCAF5, DCAF7, DCAF8, DCSTAMP, DCTD, DCTN4, DCTN5, DCXR, DDAH2, DDB1, DDT, DDX11, DDX24, DDX41, DDX42, DDX5, DDX52, DDX54, DDX56, DDX60L, DEK, DENND4B, DENND4C, DESI1, DET1, DGAT1, DGCR8, DGKG, DHCR24, DHCR7, DHRS1, DHRS4, DHX29, DHX36, DHX38, DHX40, DHX8, DICER1, DIS3, DLAT, DLGAP5, DLST, DMAC1, DMXL2, DNAJB1, DNAJB5, DNAJC1, DNAJC17, DNAJC2, DNAJC3, DNAJC5, DNAJC7, DNM2, DNMT1, DNPEP, DOCK10, DOCK7, DOCK8, DOK2, DPH7, DPP3, DPP7, DPP9, DPYD, DR1, DRAM2, DRG1, DSTN, DTWD2, DTX2, DTX3L, DTYMK, DUS1L, DUS3L, DUSP1, DUSP3, DUSP6, DVL2, DXO, DYNC1H1, DYNC1LI2, DYNLT1, E2F4, EBNA1BP2, ECH1, ECHDC1, ECM1, EDEM3, EEF1D, EFHD2, EFL1, EFTUD2, EGLN2, EHBP1L1, EIF2AK1, EIF2B1, EIF2B3, EIF3A, EIF3B, EIF3I, EIF3J, EIF4A1, EIF4E, EIF4E2, EIF4E3, EIF4EBP2, EIF4G1, EIF4G2, EIF5A, EIF5B, EIF6, EIPR1, ELAC2, ELF1, ELF2, ELL, ELOA, ELOF1, ELOVL1, EMC1, EMC3, EMILIN2, EML2, EML3, EML4, EMP1, ENC1, ENPP2, ENSA, ENTPD4, ENTPD6, ENTR1, ENTREP3, EPB41L2, EPB41L3, EPC1, EPOP, EPRS1, ERAP2, ERCC1, ERCC3, ERGIC2, ERGIC3, ERI3, ERMP1, ERO1A, ESD, ESYT1, ETS2, ETV6, EVI5, EWSR1, EXOC5, EXOC7, EXT1, EYA3, F3, F5, FABP4, FADS1, FADS2, FAF1, FAF2, FAHD1, FAM107B, FAM13B, FAM168B, FAM177A1, FAM193B, FAM3C, FAM53B, FARSA, FARSB, FASN, FASTKD1, FASTKD4, FBRS, FBRSL1, FBXL4, FBXO3, FBXO7, FBXW11, FBXW2, FCER1G, FCGR2A, FCGR3B, FDPS, FDX1, FECH, FERMT3, FERRY3, FES, FGFR1, FH, FHOD1, FKBP1A, FLCN, FLII, FLOT1, FMN1, FMNL1, FMNL2, FNDC3B, FNTA, FPR3, FRA10AC1, FRG1, FRMD4A, FRRS1, FTSJ3, FUBP1, FUCA2, FUOM, FURIN, FUS, FXYD5, FYN, FYTTD1, FZD1, G3BP2, GAA, GAB2, GAL, GALM, GALNT1, GALNT2, GALNT6, GAPDH, GART, GAS2L3, GAS6, GAS7, GATAD2A, GATD1, GATD3, GATM, GBA1, GBE1, GBF1, GBGT1, GBP1, GBP2, GBP3, GCH1, GCLC, GDI2, GGA3, GGH, GHITM, GIMAP2, GIMAP4, GIMAP6, GIMAP8, GINS2, GIPC1, GIT2, GLG1, GLIPR1, GLMP, GLRX, GLS, GLTP, GLUD1, GMFB, GMIP, GNA12, GNA15, GNAI3, GNAS, GNB2, GNE, GNPDA1, GNPTAB, GOLGA7, GOLGA8B, GOLIM4, GON4L, GORASP2, GOT2, GPATCH8, GPBP1L1, GPCPD1, GPNMB, GPR107, GPR132, GPR141, GPR155, GPR183, GPR65, GPRIN3, GRAMD4, GREM1, GRINA, GRK2, GRK3, GRN, GRSF1, GSDME, GSN, GSTM3, GSTP1, GTF2F1, GTF2H1, GTF2H3, GTF2I, GUCD1, GUF1, GYS1, GZMB, H1-0, H1-10, H2AZ2, HACD3, HACD4, HACE1, HACL2, HADH, HADHA, HAGH, HAVCR2, HCLS1, HDAC5, HDDC2, HDHD2, HDLBP, HEATR3, HEBP1, HECTD1, HERPUD2, HES6, HEXB, HEXIM1, HGS, HIGD1A, HIP1, HIRA, HK3, HLA-DMA, HLA-DMB, HLA-DQB2, HLA-DRA, HMGB1, HMGCR, HMGN1, HMGN2, HMGN3, HMGN4, HNMT, HNRNPA2B1, HNRNPA3, HNRNPC, HNRNPH3, HNRNPL, HNRNPM, HNRNPR, HNRNPUL1, HOOK3, HP1BP3, HPCAL1, HPGD, HPGDS, HPS4, HPS5, HS3ST1, HSBP1, HSD17B11, HSD17B12, HSD17B4, HSD3B7, HSP90AA1, HSP90B1, HSPA6, HSPA8, HSPBP1, HSPD1, HSPH1, HYAL2, HYCC2, IARS1, IARS2, IBTK, ICAM1, ID3, IDH3B, IER2, IFI30, IFITM10, IFNAR2, IFNGR1, IFNGR2, IFRD2, IFT172, IGF1, IGF2R, IGFBP4, IKZF1, IL10, IL16, IL18, IL1B, IL1RN, IL2RA, IL4I1, IL7R, ILF3, IMPA1, IMPACT, IMPDH2, INAFM2, INF2, INIP, INPP4A, INPP5D, INPPL1, INSIG1, INSIG2, INTS1, INTS11, INTS13, INTS5, IP6K2, IPMK, IPO5, IQGAP1, IQSEC1, IRAK3, IREB2, IRF2BP2, IRF5, IRGQ, ISOC2, IST1, ISY1, ITCH, ITGA5, ITGAL, ITGAV, ITGAX, ITGB1BP1, ITGB7, ITPA, ITPKB, ITPR2, IVNS1ABP, JAK1, JAK3, JAKMIP2, JAML, JMJD1C, JUNB, JUP, KARS1, KAT6A, KCNAB2, KCNMA1, KCNMB1, KCTD10, KCTD20, KCTD9, KDELR1, KDELR2, KDM2A, KDM2B, KDM3B, KDM5A, KDM7A, KHNYN, KIAA2013, KIDINS220, KIF11, KIF1B, KIF23, KIF2A, KIF5B, KIFBP, KITLG, KLF10, KLF13, KLF16, KLF4, KLF6, KLHL12, KLHL22, KLHL5, KLHL6, KMT2C, KMT5B, KPNA1, KPNA3, KPNA4, KRT10, KTN1, LACC1, LAIR1, LAMB3, LAMP1, LAMTOR1, LAMTOR2, LAMTOR5, LAPTM4A, LAPTM5, LARP1, LARP4, LARP4B, LASP1, LBR, LDAH, LEPROT, LFNG, LGALS3, LGALS3BP, LGALS9, LHFPL2, LILRB2, LILRB3, LILRB4, LILRB5, LIMA1, LIMD2, LIMS1, LLPH, LMAN2, LMAN2L, LMBR1L, LMNA, LMNB1, LMNB2, LMO2, LNPK, LPAR1, LPAR2, LPCAT1, LPCAT2, LPGAT1, LPIN2, LRCH4, LRP10, LRP3, LRPAP1, LRRC25, LRRC47, LRRC57, LRRC58, LRRC8C, LRRFIP1, LSM14A, LSM2, LSP1, LSS, LST1, LTA4H, LTBP2, LUC7L, LY6E, LYL1, LYSMD2, LZIC, MACF1, MACROH2A1, MAF1, MAFB, MAFG, MAN1A1, MAN1A2, MAN2A1, MAN2B1, MAN2B2, MANBA, MANF, MAP1LC3B, MAP1S, MAP2K2, MAP3K11, MAP3K2, MAP3K3, MAP3K5, MAP3K8, MAP4, MAP4K1, MAP4K4, MAP6D1, MAPK1, MAPK14, MAPK1IP1L, MAPK3, MAPK9, MAPKAPK3, MAPRE2, MARCKS, MAVS, MAZ, MB21D2, MBD1, MBD3, MBNL1, MBP, MBTPS1, MCCC1, MCM3, MCM3AP, MCM6, MCM7, MCRIP1, MCRS1, MCUR1, MDM2, MDM4, ME1, ME2, MECR, MED1, MED10, MED16, MED18, MED27, MED29, MED4, MEF2D, MERTK, MESD, METAP2, METRNL, METTL1, METTL2B, METTL3, MFGE8, MFHAS1, MFN2, MFSD1, MFSD6, MGAT1, MGAT4A, MGAT5, MGLL, MGST3, MIA3, MICAL3, MICALL2, MIDN, MINDY3, MIOS, MIPEP, MIS18A, MIS18BP1, MITD1, MLEC, MLF2, MLKL, MLLT1, MMD, MMP24OS, MMP8, MNT, MOB1A, MOB1B, MOCS2, MOGS, MPC1, MPEG1, MPHOSPH8, MPI, MR1, MRAS, MRE11, MRI1, MRPL12, MRPL16, MRPL17, MRPL18, MRPL19, MRPL21, MRPL4, MRPL40, MRPL49, MRPL50, MRPL51, MRPL53, MRPL9, MRPS14, MRPS15, MRPS24, MRPS33, MRPS35, MS4A4A, MS4A6A, MS4A7, MSRB1, MTA2, MTCH1, MTCH2, MTDH, MTF2, MTHFD1, MTHFS, MTIF2, MTMR10, MTMR6, MTOR, MTRF1L, MTSS1, MUL1, MVD, MVP, MX1, MYBL2, MYCBP2, MYO18A, MYO1C, MYO1D, MYO1F, MYO1G, MYO5A, MYO9B, MYOF, MZT2A, NAA15, NAA60, NAAA, NACA, NADK, NAGA, NAP1L1, NAP1L4, NBAS, NBN, NBPF10, NBPF15, NBR1, NCAPD3, NCEH1, NCF2, NCKAP5L, NCKIPSD, NCLN, NCOA1, NCOR1, NCOR2, NDRG3, NDUFA10, NDUFA8, NDUFAF1, NDUFAF4, NDUFC2, NDUFS2, NDUFV1, NECAP2, NECTIN2, NEMF, NEMP1, NETO2, NEURL2, NFE2L1, NFKBIA, NFKBIE, NFU1, NFYC, NGRN, NHLRC3, NHP2, NIBAN2, NIN, NINJ1, NINJ2, NIPA1, NIPAL2, NISCH, NIT1, NMRK1, NOAZFP, NOC2L, NOL10, NOL6, NOL9, NOMO1, NOMO2, NOP10, NOP14, NOP16, NOSIP, NOTCH1, NPC1, NPC2, NPDC1, NPIPB3, NPIPB5, NPL, NPLOC4, NPRL2, NQO1, NQO2, NR1H3, NR2C1, NR3C1, NRAS, NRDC, NREP, NRIP3, NRP2, NSD2, NSD3, NSFL1C, NSL1, NSMAF, NSMCE1, NSUN2, NT5C2, NT5C3A, NT5C3B, NT5DC2, NUCB1, NUCKS1, NUDCD3, NUDT12, NUDT14, NUDT21, NUFIP2, NUMA1, NUMB, NUP133, NUP153, NUP210, NUP37, NUP54, NUP88, NUSAP1, NXT1, OAS2, OAS3, OAT, OAZ1, OAZ2, OCIAD1, OCSTAMP, OGFOD3, OGFR, OGFRL1, OLFML2B, OLFML3, OLR1, OMA1, OPA3, ORC1, OS9, OSBPL1A, OSBPL3, OSBPL8, OSBPL9, OSCAR, OSGEPL1, OSTM1, OTUD4, OTULINL, P4HB, PADI2, PAFAH1B1, PAFAH1B2, PAG1, PAIP2, PAK2, PANK3, PANX1, PAPOLA, PAPSS2, PARL, PARP1, PARP10, PARP12, PARP14, PARP16, PARP4, PARVG, PATL1, PAX8, PBRM1, PBX2, PBXIP1, PCBD1, PCCB, PCGF2, PCLAF, PCNA, PCNX1, PCSK6, PCSK7, PDCD2, PDCD6IP, PDCD7, PDGFB, PDHB, PDIA6, PDLIM7, PDPN, PDS5A, PDS5B, PDXDC1, PEBP1, PEDS1, PEF1, PELP1, PEPD, PEX26, PFKFB4, PFKL, PGAM5, PGGT1B, PHACTR4, PHAF1, PHAX, PHB2, PHC2, PHC3, PHETA1, PHF19, PHF21A, PHLDA2, PHLDA3, PHYH, PHYKPL, PI4K2A, PI4K2B, PICALM, PID1, PIH1D1, PIK3AP1, PIK3CB, PIK3CD, PIK3R1, PIK3R4, PIKFYVE, PILRA, PIM1, PIP5K1C, PISD, PITHD1, PITRM1, PJA2, PKIB, PLA2G15, PLA2G4C, PLA2G7, PLAUR, PLBD1, PLBD2, PLCB2, PLCG2, PLEK, PLEK2, PLEKHF2, PLEKHM2, PLEKHO1, PLEKHO2, PLIN3, PLK3, PLOD1, PLPP3, PLXDC2, PLXNB2, PLXNC1, PLXND1, PMEPA1, PMP22, PMVK, PNISR, PNO1, PNP, POC5, POGK, POGLUT3, POGZ, POLDIP2, POLE3, POLG, POLR1A, POLR2A, POLR2B, POLR2D, POLR2E, POLR2J, POLR2J3, POLR2K, POLR2L, POLR3C, POM121, PON2, POU2F2, PPA2, PPBP, PPIC, PPID, PPIG, PPIL1, PPIL3, PPM1A, PPM1B, PPP1CA, PPP1CB, PPP1CC, PPP1R10, PPP1R12A, PPP1R12C, PPP1R14B, PPP1R15A, PPP1R18, PPP1R2, PPP1R9B, PPP2CA, PPP2R2D, PPP2R3C, PPP2R5E, PPP3CB, PPP4R1, PPP6R3, PRADC1, PRDX1, PRDX6, PREP, PREX1, PRKACA, PRKACB, PRKAR1A, PRKCD, PRKCSH, PRKDC, PRMT1, PRMT2, PRNP, PRORP, PROSER1, PRPF19, PRPF40A, PRR11, PRRC2A, PRRC2C, PRXL2C, PSAP, PSD3, PSEN1, PSMA1, PSMA7, PSMB10, PSMB3, PSMB6, PSMB8, PSMC3, PSMD11, PSMD12, PSMD13, PSMD14, PSMD2, PSMD3, PSMD5, PSME2, PSME3, PSME3IP1, PSME4, PSMG3, PSPH, PSTPIP2, PTBP3, PTGR1, PTGR3, PTGS1, PTMS, PTP4A1, PTP4A2, PTPN1, PTPN11, PTPN12, PTPN18, PTPN7, PTPRA, PTPRE, PTPRJ, PTTG1IP, PUM2, PURB, PVALB, PWP1, PXN, QPCTL, QPRT, QRICH1, QSOX1, R3HDM4, RAB10, RAB11FIP1, RAB14, RAB1A, RAB1B, RAB20, RAB29, RAB2B, RAB35, RAB38, RAB5B, RAB6A, RAB7A, RABEP1, RABGGTA, RABL3, RAC1, RACGAP1, RAD21, RALGDS, RALY, RAN, RANGAP1, RAP1GAP, RAPGEF1, RAPGEF6, RAPH1, RARRES1, RARS2, RASA4, RASAL2, RASSF1, RASSF2, RASSF3, RASSF4, RAVER1, RBBP9, RBL2, RBM15B, RBM22, RBM25, RBM26, RBM27, RBM42, RBM47, RBM6, RBMS1, RBPJ, RBSN, RC3H1, RCAN1, RCBTB2, RCC1L, RCC2, RCN2, RDH11, RDX, REEP3, REEP5, RELA, RELB, RELT, RFLNB, RGL1, RGL2, RGS10, RGS12, RHBDF2, RHNO1, RING1, RIOK3, RIOX2, RIT1, RMDN1, RMDN3, RMI1, RMND5A, RNASEH2C, RNASEL, RNF125, RNF135, RNF145, RNF149, RNF166, RNF168, RNF181, RNF19A, RNF44, RNPEPL1, ROCK1, ROGDI, RPA2, RPAIN, RPAP3, RPF1, RPL15, RPL17, RPL22, RPL27, RPL27A, RPL3, RPL4, RPL6, RPL7A, RPL7L1, RPL8, RPN1, RPN2, RPRD1A, RPS11, RPS16, RPS2, RPS20, RPS27L, RPS5, RPS6KA1, RPSA, RRAGD, RRBP1, RRM1, RRN3, RSL1D1, RSL24D1, RSPH3, RSRC2, RTCB, RTF1, RTF2, RTN1, RUNX1, RUVBL1, RWDD4, RXRA, S100A9, SAMD1, SAMSN1, SAP30, SAR1A, SARAF, SART3, SAT2, SBDS, SBNO1, SCAF11, SCAMP1, SCAMP2, SCARB1, SCARB2, SCIMP, SCO1, SDC3, SDC4, SDE2, SDF2, SDF2L1, SDHA, SDHB, SDHC, SDHD, SEC13, SEC22C, SEC24C, SEC24D, SEC62, SECTM1, SEL1L, SELENOK, SELENON, SELENOS, SELPLG, SEMA3C, SEMA4A, SENP2, SEPHS1, SERBP1, SERINC1, SERP1, SERPINA1, SERPINB1, SERPINB2, SERPINB6, SERPING1, SERTAD1, SESN3, SETD5, SF1, SF3A1, SF3B1, SF3B2, SFPQ, SFXN3, SGK1, SGSH, SH2B3, SH2D2A, SH3BGRL3, SH3BP2, SH3BP5, SH3GL1, SH3GLB1, SHCBP1, SHFL, SHISA5, SHKBP1, SHMT2, SHOX2, SHQ1, SHTN1, SIGLEC12, SIGLEC16, SIGMAR1, SIL1, SIN3A, SINHCAF, SIPA1, SIRAL2, SIRPA, SIRPB1, SIRPB2, SIRT2, SKIC3, SLAMF1, SLAMF7, SLAMF8, SLAMF9, SLBP, SLC11A1, SLC12A4, SLC12A7, SLC15A3, SLC15A4, SLC19A2, SLC1A3, SLC1A4, SLC1A5, SLC23A2, SLC25A19, SLC25A24, SLC25A29, SLC25A39, SLC25A40, SLC25A44, SLC28A3, SLC2A3, SLC2A5, SLC2A6, SLC2A8, SLC31A1, SLC35B2, SLC35E2B, SLC35F2, SLC35F6, SLC36A1, SLC37A2, SLC37A4, SLC38A7, SLC38A9, SLC39A1, SLC39A11, SLC3A2, SLC43A2, SLC43A3, SLC45A3, SLC4A7, SLC61A1, SLC66A2, SLC68A1, SLC6A12, SLC71A1, SLC71A2, SLC75A1, SLC7A11, SLC7A5, SLC7A6, SLC7A7, SLC7A8, SLC8B1, SLC9D1, SLCO2B1, SLFN5, SMAD2, SMARCB1, SMARCC1, SMC2, SMC3, SMC4, SMC5, SMC6, SMG1, SMG5, SMG9, SMIM12, SMPD1, SMU1, SMUG1, SMURF2, SMYD4, SNAP23, SNAP29, SND1, SNF8, SNRNP40, SNRPB2, SNRPD3, SNTB1, SNU13, SNW1, SNX17, SNX2, SNX20, SNX24, SNX27, SNX5, SNX6, SNX8, SOCS3, SON, SORBS3, SORT1, SP1, SP3, SPAG7, SPART, SPATA13, SPC24, SPCS3, SPI1, SPIRE1, SPNS1, SPOP, SPPL2A, SPRED1, SPRED2, SPRYD3, SPRYD7, SPTAN1, SPTLC1, SQLE, SQOR, SRA1, SRC, SREBF1, SREBF2, SRGAP2, SRGN, SRI, SRP68, SRP72, SRP9, SRPK2, SRRM1, SRSF1, SRSF3, SRSF4, SRSF6, SRXN1, SSBP4, SSH1, SSH2, SSR1, SSRP1, ST3GAL2, ST6GALNAC4, ST6GALNAC6, ST8SIA4, STARD4, STARD7, STAT1, STAT2, STAT3, STAT6, STEAP1B, STIMATE, STK17B, STK25, STK32C, STK38, STK4, STN1, STOM, STRADA, STRN, STT3B, STX12, STX3, STX6, STX7, STX8, STYXL1, SUCLA2, SUCLG1, SUGP1, SUGP2, SULF2, SUMF1, SUMO3, SUN2, SUPT16H, SUPT6H, SURF1, SURF4, SURF6, SUSD6, SUZ12, SYK, SYMPK, SYNCRIP, SYNE1, SYPL1, SYT11, SYVN1, TACC1, TAF10, TAF6, TANGO2, TAOK3, TAP1, TARP, TARS1, TBC1D1, TBC1D10A, TBC1D2, TBC1D23, TBC1D4, TBC1D5, TBC1D8, TBC1D9B, TBL1XR1, TBL2, TCAIM, TCEA1, TCF19, TCF4, TCIRG1, TCTN3, TDG, TDRD6, TDRD7, TDRKH, TEP1, TERF2, TERF2IP, TESPA1, TEX261, TEX264, TFCP2, TFDP2, TFIP11, TFPT, TFRC, TGFBR1, TGFBR2, TGM2, THAP4, THAP5, THBD, THEM4, THEMIS2, THOC1, THOC3, TIA1, TIAL1, TIMM13, TIMP2, TIPE1, TIPRL, TK1, TK2, TKT, TLE3, TLK1, TLK2, TLN1, TLNRD1, TLR1, TLR2, TLR4, TM2D1, TM2D2, TM4SF19, TMBIM1, TMBIM4, TMC6, TMCC1, TMED10, TMED2, TMED4, TMED9, TMEM115, TMEM119, TMEM123, TMEM127, TMEM131, TMEM165, TMEM167A, TMEM167B, TMEM168, TMEM170A, TMEM18, TMEM191C, TMEM205, TMEM208, TMEM209, TMEM219, TMEM230, TMEM234, TMEM236, TMEM245, TMEM273, TMEM33, TMEM41B, TMEM50B, TMEM59, TMEM60, TMPO, TMSB10, TMT1A, TMTC1, TMX1, TMX4, TNFAIP2, TNFRSF10B, TNFRSF11A, TNFRSF14, TNFRSF1A, TNFRSF1B, TNFRSF21, TNFSF12, TNFSF13B, TNFSF14, TNFSF15, TNFSF8, TNIP3, TNKS2, TNPO1, TNPO2, TNPO3, TNS3, TOB2, TOM1, TOP2A, TOP2B, TOP3A, TOPBP1, TOR1AIP2, TOR4A, TOX, TP53, TP53I3, TPCN1, TPD52, TPD52L2, TPGS2, TPM4, TPMT, TPP1, TPP2, TPR, TPST2, TPX2, TRA2A, TRAFD1, TRAK1, TRAK2, TRAP1, TRAPPC10, TRAPPC4, TRAPPC9, TREM1, TRIAP1, TRIM14, TRIM21, TRIM25, TRIM27, TRIM28, TRIM4, TRIP11, TRMO, TRPM7, TRUB2, TSC22D4, TSLIG3B, TSPAN14, TSPAN3, TSPAN33, TSPAN4, TSPO, TSR1, TTC1, TTC39B, TTLL12, TTYH3, TUBA1A, TUBA1C, TUBA4A, TUBB, TUBB6, TUSC2, TUT7, TVP23B, TWSG1, TXLNA, TXN2, TXNDC15, TXNDC17, TXNIP, TXNL1, TXNRD1, TYK2, UAP1L1, UBA52, UBAP2L, UBASH3B, UBE2D1, UBE2G2, UBE2J1, UBE2K, UBE2L3, UBE2N, UBE2Q1, UBE2S, UBE2W, UBE2Z, UBE3A, UBE3C, UBL3, UBP1, UBQLN1, UBR3, UBR4, UBR5, UBXN4, UCHL5, UFSP2, UGDH, UGGT1, ULK3, UNC13D, UNC45A, UNC50, UPF1, UPK3BL1, UQCC2, UQCC6, UQCR11, URI1, URM1, USF1, USP16, USP24, USP25, USP34, USP4, USP47, VAC14, VAMP1, VARS1, VASP, VAV3, VCP, VDAC1, VDAC2, VIM, VKORC1, VNN1, VNN2, VOPP1, VPS16, VPS26A, VPS28, VPS39, VPS4A, VPS53, VRK3, VWA8, WAPL, WASF2, WASHC1, WASHC4, WASHC5, WBP11, WBP2, WDFY3, WDFY4, WDR1, WDR11, WDR41, WDR46, WDR6, WDR74, WDR82, WDR91, WIPF1, WLS, WSB1, WSB2, XPC, XPO6, XPO7, XRCC1, XRCC5, XTBD1, YBX1, YBX3, YIF1A, YKT6, YME1L1, YTHDC1, YTHDF3, YWHAG, YWHAQ, ZBTB1, ZBTB24, ZBTB6, ZBTB7A, ZC3H11A, ZC3HAV1, ZCCHC24, ZCRB1, ZDHHC3, ZDHHC5, ZDHHC7, ZFAND2A, ZFAND6, ZFC3H1, ZFYVE21, ZMAT5, ZMPSTE24, ZMYND8, ZNF106, ZNF124, ZNF281, ZNF362, ZNF385A, ZNF394, ZNF395, ZNF468, ZNF516, ZNF552, ZNF622, ZNF638, ZNF689, ZNF768, ZNF770, ZNG1F, ZNHIT6, ZP3, ZPR1, ZRANB2, ZSWIM6, ZSWIM8, ZUP1, ZYX
